Source: Rummagene, which extracts columns of genes from supplementary tables. Genes are given as human symbols even where the study used another organism, and not in the table's order.

Genes (8): ERG, ESRRA, HNF4A, MYC, NR4A3, PPARGC1B, UPP1, XBP1
Column: pgen.1003885.s012.xlsx-Sheet1-Human_upstream_regulatory_factor
Caption: involved in organismal growth that are likely to be affected by loss of dPNUTS (**Table S4**)  Ingenuity transcription factor analysis. The table shows the IPA predicted ‘upstream regulators’ for up- and down-regulated differentially expressed genes, ranked by an application of a z-score algorithm. Genes from each predicted regulator ‘pool’ present in the analyzed dataset are listed in a ‘Target molecules’ column.(XLSX)  Click here for additional data file

Paper: PMC3814315
